Paper: PMC10806520
Gene lists read by software from the paper's tables and supplementary files (Rummagene). Names were converted to human gene symbols, whatever the organism studied; row order is not kept.

Column: DataSheet_1.docx-0-ABCB1_MDR1
Genes (54): ADGRB3, ADH1B, AIP, AKT1, AKT2, AKT3, ALDH2, ALK, AMER1, APC, AR, ARAF, ARID1A, ARID1B, ARID2, ARID5B, ASCL4, ASXL1, ATF1, ATIC, ATM, ATR, ATRX, AURKA, AXIN2, AXL, B2M, BAD, BAK1, BAP1, BARD1, BAX, BCL2, BCR, BIRC3, BLM, BMPR1A, BRAF, BRCA1, BRCA2, BRD4, BRIP1, BTG2, BTK, BUB1B, CASP8, CBL, CBLB, CCND1, CCNE1, CD74, CDA, CDC73, CDH1

Column: DataSheet_1.docx-0-CKD12
Genes (51): CDK6, CDK8, CDKN1B, CDKN1C, CDKN2A, CDKN2B, CDKN2C, CEBPA, CEP57, CHD4, CHD8, CHEK1, CHEK2, CREBBP, CRKL, CSF1R, CTCF, CTLA4, CTNNB1, CUL3, CUX1, CXCR4, CYLD, CYP19A1, CYP2A13, CYP2A7, CYP2D6, CYP3A5, CYSLTR2, DAXX, DDR2, DENND1A, DHFR, DICER1, DLL3, DNMT3A, DOT1L, DPYD, DUSP2, EGFR, EIF1AX, EP300, EPAS1, EPCAM, EPHA2, EPHA3, EPHA5, ERBB3, ERBB4, ERBIN, ERCC1

Column: DataSheet_1.docx-0-ERCC2
Genes (59): ERCC3, ERCC4, ERCC5, ESR1, ETV1, ETV4, ETV5, ETV6, EWSR1, EXT1, EXT2, EZH2, EZR, FANCA, FANCC, FANCD2, FANCE, FANCF, FANCG, FANCI, FANCL, FANCM, FAT1, FBXW7, FGF19, FGFR1, FGFR2, FGFR3, FGFR4, FH, FLCN, FLT3, FLT4, FOXA1, FOXL2, FOXP1, FRG1, GATA1, GATA2, GATA3, GATA4, GATA6, GNA11, GNAQ, GNAS, GRIN2A, GRM3, GRM8, GSTM1, GSTM4, GSTP1, GSTT1, HDAC2, HDAC9, HGF, HLA-A, HNF1A, HNF1B, HRAS

Column: DataSheet_1.docx-0-IDH1
Genes (53): AFDN, IDH2, IFNA6, IFNB1, IFNE, IFNG, IFNGR1, IFNGR2, IGF1R, IKBKE, IKZF1, IL7R, INPP4B, IRF2, JAK1, JAK2, JAK3, JARID2, JUN, KDM5A, KIF1B, KIT, KITLG, KLLN, KMT2B, KMT2C, KRAS, LHCGR, LMO1, LRP1B, LYN, LZTR1, MAP2K4, MAP3K1, MAP3K4, MAX, MCL1, MDM2, MDM4, MECOM, MED12, MEF2B, MEN1, MET, MGMT, MITF, MLH1, MLH3, MLLT1, MLLT3, MPL, MRE11, MSH2

Column: DataSheet_1.docx-0-MSH6
Genes (57): MTHFR, MTOR, MUTYH, MYC, MYCL, MYCN, MYD88, MYH9, NAT1, NBN, NCOR1, NF1, NF2, NFE2L2, NFKBIA, NKX2-1, NOTCH1, NOTCH2, NOTCH3, NPM1, NQO1, NRAS, NRG1, NSD1, NTRK1, NTRK2, NTRK3, NUTM1, PAK3, PALB2, PALLD, PARP1, PARP2, PAX5, PBRM1, PDGFRA, PDGFRB, PGR, PHOX2B, PIK3C3, PIK3CA, PIK3CD, PIK3R1, PIK3R2, PKD1, PKHD1, PLAG1, PLCB4, PLK1, PMS1, PMS2, POLD1, POLD3, POLE, POLH, POT1, PRKN

Column: DataSheet_1.docx-0-PPARD
Genes (60): PPP2R1A, PRDM1, PREX2, PRF1, PRKACA, PRKAR1A, PRKCI, PRKDC, PRSS1, PRSS3, PTCH1, PTEN, PTK2, PTPN11, PTPN13, QKI, RAC1, RAC3, RAD50, RAD51, RAD51B, RAD51C, RAD51D, RAD54L, RAF1, RARA, RARG, RASGEF1A, RB1, RECQL4, RELN, RET, RHOA, RICTOR, RNF43, ROS1, RPTOR, RRM1, RUNX1, RUNX1T1, SBDS, SDC4, SDHA, SDHB, SDHC, SDHD, SEPTIN9, SETBP1, SETD2, SF3B1, SGK1, SKP2, SLC34A2, SLC3A2, SMAD2, SMAD3, SMAD4, SMAD7, SMARCA4, SMARCB1

Column: DataSheet_1.docx-0-SMO
Genes (57): CCN6, SOCS1, SOS1, SOX2, SPOP, SPRED1, SPRY4, SRC, SRSF2, SRY, STAG2, STAT3, STK11, STMN1, SUFU, TACC3, TAP1, TAP2, TEK, TEKT4, TERT, TET2, TGFBR2, THADA, TMEM127, TMPRSS2, TNFAIP3, TNFRSF11A, TNFRSF14, TNFRSF19, TNFSF11, TOP1, TOP2A, TP53, TP63, TPMT, TSC1, TSC2, TSHR, TTF1, TUBB3, TYMS, U2AF1, UGT1A1, VAMP2, VEGFA, VHL, WAS, WRN, WT1, XPA, XPC, XRCC1, XRCC2, YAP1, ZNF217, ZNF703
